Paper: PMC8242192
Source: Rummagene, which extracts columns of genes from supplementary tables. Genes are given as human symbols even where the study used another organism, and not in the table's order.

Column: Table_1.xlsx-downregulation-Gene_name
Caption: 151 proteins were upregulated and downregulated, respectively, by AUF1 knockdown in IHH4 cells ( **Supplementary Data 1**)  Click here for additional data file
Genes (145): NFATC2IP, TSHR, MT-ND3, ANXA8L1, MISP, VPS36, TARS2, TBCE, KANK4, URM1, BSN, MGST2, YBEY, LAGE3, CAV2, BKGD, TOLLIP, GPX1, EPN1, ADSS1, IPO11, SLC7A5, TSEN15, OSGEP, UBIAD1, GGH, SCLY, ALG2, ABHD14B, NPEPL1, NDUFA3, MCC, PNPO, MAP2K6, VPS50, CEP63, MAPK1IP1L, SURF1, BAG3, FTL, KLF4, BROX, NAXE, ATAD1, RPUSD2, RNASEH2C, CENPC, NHLRC2, ISOC2, NEK9, PIGS, HPCAL1, PCYT2, SDHB, GOT1, APOB, SSH3, MFSD12, PHKG2, GCHFR, CARHSP1, FDXR, CTH, PIK3C2A, MDN1, WDR44, HCFC2, DNASE2, IRF3, AGA, UFD1, IFRD1, UQCC3, TM9SF1, SELENBP1, NIT1, MRPS18B, PDAP1, SPRYD7, CBS, STON2, PEX19, SULT1A1, DERL2, ALPI, BORCS6, CRYAB, BAG1, NFIC, HIP1, MGMT, PLXND1, LANCL1, RMDN3, F11R, PGLS, FTH1, SYVN1, EFHD2, SCRN3, BUD31, CHST14, GSTZ1, TOMM6, SYNPO, CTSC, RPTOR, BET1L, MLF2, CERT1, ADCK1, HINT2, VWA8, MBNL3, HS1BP3, SH3GL2, PKP3, HAX1, POP4, NDRG1, ZNF638, HECTD1, NQO2, MAP7, MARCKS, CD99, ALDH3A1, METTL26, CARD10, AHNAK2, ALKBH5, EIF2D, COMTD1, COX17, TERF2IP, ADO, RDH14, ACSF3, BASP1, NNT, ANXA8, CRIP1, AK3, CPB1, DDRGK1

Column: Table_1.xlsx-upregulation-Gene_name
Caption: 151 proteins were upregulated and downregulated, respectively, by AUF1 knockdown in IHH4 cells ( **Supplementary Data 1**)  Click here for additional data file
Genes (139): MAGEA1, TRIM58, B2M, TMEM126B, CD320, S100A4, DAG1, CKS2, FDPS, FDFT1, UBL5, FYTTD1, SUZ12, IGSF3, DHCR24, RPL24, LPL, CD63, BID, HIBCH, HSBP1, FBXO2, LAMB1, UHRF1, TMX2, NOP9, NAMPT, HELLS, SOD2, PRSS23, USP11, UCK2, ERG28, LGALS3BP, TYMS, FOLR1, OGT, LSS, ST7, UBE2C, NUBP1, RPL7L1, DHCR7, COL5A1, EDF1, RSL24D1, BICD2, TAF9, TNS3, TFB2M, NOSIP, HLA-A, PELO, CDH2, GSTM3, HEATR5A, KCNAB2, AKR1C2, MSMO1, GNL2, SLC38A2, RFTN1, UBE2T, DDX49, PRNP, STEEP1, SEC62, CD82, NSUN6, PLAUR, LDLR, PPAN, SLC39A10, EZH2, PCM1, NFKB2, XPR1, H4C1, TIMM8B, ACSS2, GPC1, CENPF, SDCBP, CTNNB1, OAS3, ITGB5, FASTKD2, H1-0, NCAPD3, SDAD1, PTPRF, RPL14, NECAP2, GTPBP4, PLIN4, FAM107B, LNPEP, CTSD, RETSAT, MLKL, TOM1L1, ATP9A, KLHDC4, TOR1B, UTRN, TMBIM6, BNIP1, CD109, NEDD4L, GPATCH4, MALT1, CDK7, H1-4, NDUFA9, HMGCS1, MET, PSMB9, CSNK1A1, KPNA2, DDX21, NT5E, SLC1A3, RRBP1, ARFGAP2, CSK, AKT2, MVK, TSPAN14, EP300, ZNF787, ATXN3, TRIP12, COG1, ZBTB11, HIGD2A, ZBTB2, ENG, KYAT3, TRAPPC5
